Paper: PMC9571866
Source: Rummagene, which extracts columns of genes from supplementary tables. Genes are given as human symbols even where the study used another organism, and not in the table's order.

Column: plants-11-02540.nxml--Gene_Name
Caption: step of each cycle. The primer sequences used in this experiment are listed in **Table 3**  Sequences of primers used for PCRIL-1β(Rat)IL-4IL-5IL-6IL-13TNF-αMCP-1TSLPTGF-β1β-actin(Mouse)GAPDH
Genes (7): CCL2, GAPDH, IL13, IL4, IL5, IL6, TSLP
